Paper: PMC5289221
Source: Rummagene, which extracts columns of genes from supplementary tables. Genes are given as human symbols even where the study used another organism, and not in the table's order.

Column: MSB-12-869-s004.xlsx-Summary-Unnamed_5
Caption: Source Data for Figure 4  Click here for additional data file
Genes (5): ARHGEF15 C5 F5 GPANK1 MAB21L3

Column: MSB-12-869-s004.xlsx-Summary-Unnamed_6
Caption: Source Data for Figure 4  Click here for additional data file
Genes (6): ACKR2 ATP5PF C6 CLIC1 HMX1 TWF1
